Paper: PMC8421785
Source: Rummagene, which extracts columns of genes from supplementary tables. Genes are given as human symbols even where the study used another organism, and not in the table's order.

Column: Data_Sheet_1.docx-6-Nearby_Gene; fnut-08-645371.nxml--Unnamed_1
Caption: the linkage disequilibrium (LD) to conform the independence of selected IVs (r2 < 0.05) (**Supplementary Table 1**)  Click here for additional data file
Genes (12): CBS CPS1 CUBN DPEP1 FUT2 HNF1A MMACHC MMUT MTHFR MTR NOX4 SLC17A3
